Paper: PMC12289953
Gene lists read by software from the paper's tables and supplementary files (Rummagene). Names were converted to human gene symbols, whatever the organism studied; row order is not kept.

Column: 41467_2025_62071_MOESM1_ESM.pdf-9-Gene_Name
Genes (39): DDX39A, PFKFB3, TUBB2A, ZC3H14, TSLIG3A, SPTBN1, MYL6, RPS9, ALYREF, TXN, NPM1, RACK1, RPS3A, SRSF7, SNRPB, YWHAQ, AHSG, SF3B2, HNRNPM, WDR26, NMT1, A2M, RPS2, STMN2, ANGPTL4, SUGT1, IVNS1ABP, YBX1, SNRPA, RBM10, G3BP2, RPL10A, CWC22, ZC3H11A, SLTM, U2SURP, HNRNPA2B1, GSDME, CHD2

Column: 41467_2025_62071_MOESM1_ESM.pdf-10-TPM4
Genes (9): ITGB1, SET, EIF3F, THBS1, SEC16A, TNRC6B, DHX36, RPL8, DTX3L
